Paper: PMC8469846
Gene lists read by software from the paper's tables and supplementary files (Rummagene). Names were converted to human gene symbols, whatever the organism studied; row order is not kept.

Column: animals-11-02679.nxml--Gene
Caption: of the pig (http://www.ncbi.nlm.nih.gov/pubmed/ accessed on 20 December 2019). Primer sequences are shown in **Table 2**  Information of Quantitative Real-time PCRβ-ActinCATSODNrf2PRDX3HO-1Keap1NQO1
Genes (5): CAT, HMOX1, NQO1, PRDX3, SOD1
